Gene lists read by software from the paper's tables and supplementary files (Rummagene). Names were converted to human gene symbols, whatever the organism studied; row order is not kept.

Genes (2018): A2ML1, AACS, AADACL2, AADACL3, ABCA12, ABCA4, ABCA5, ABHD12B, ABHD17A, ABHD17C, ABHD5, ABHD6, ABI1, ABT1, ABTB3, ACAD9, ACER1, ACKR4, ACOX1, ACOX3, ACP4, ACP7, ACSBG1, ACSM1, ACSM6, ACTBL2, ACVR1B, ACVR2A, ADAM15, ADAT2, ADAT3, ADCK2, ADGRF4, ADGRG1, ADGRG6, ADIPOR1, ADK, ADM, ADNP2, ADORA2B, ADPRS, ADRB2, ADSS2, ADTRP, AEBP2, AFG2B, AFTPH, AGFG2, AGO4, AHDC1, AHNAK, AHNAK2, AJUBA, AK7, ALDH16A1, ALDH3A2, ALDH3B2, ALG6, ALKBH2, ALOX12, ALOX12B, ALOX15B, ALOXE3, ALS2CL, ALX1, ALX3, ALX4, ANKFN1, ANKK1, ANKLE2, ANKRD13A, ANKRD16, ANKRD22, ANKRD35, ANKRD50, ANO1, ANO10, ANO8, ANO9, ANXA2, ANXA9, AP1M2, AP4E1, AP5Z1, APCDD1, APH1A, APLF, APPL2, APRT, APTX, AQP3, AQP5, ARAP2, ARF5, ARF6, ARG1, ARHGAP32, ARHGAP40, ARHGEF19, ARHGEF28, ARHGEF35, ARHGEF37, ARHGEF4, ARHGEF5, ARID1B, ARID2, ARL4A, ARL4C, ARL4D, ARL5A, ARL6IP6, ARL8B, ARPC5L, ASAP3, ASB6, ASCL2, ASCL4, ASIP, ASPRV1, ASTL, ATAD2B, ATF3, ATG10, ATG101, ATG16L2, ATG2A, ATG2B, ATG4D, ATG9B, ATL2, ATP10B, ATP10D, ATP11B, ATP12A, ATP13A5, ATP1B3, ATP2C2, ATP5MGL, ATP6V0A2, ATP6V0A4, ATP6V1B1, ATP6V1C2, ATXN3, AUTS2, AVPI1, AXIN1, AXIN2, B3GALT4, B3GNT4, B3GNT5, B4GALNT3, BACH1, BAG1, BAIAP2, BAIAP2L1, BARD1, BARX2, BAZ1A, BBC3, BBOX1, BCL10, BCL11A, BCL11B, BCL2L10, BCL9L, BEST2, BHLHE40, BICD2, BICDL1, BICDL2, BLMH, BLOC1S3, BMAL2, BMP2, BMP7, BNC1, BNIPL, BOC, BORCS6, BPIFC, BRD1, BRD4, BRMS1, BSPRY, BTAF1, BTBD16, BTC, BTF3, BTG1, BTG3, C10orf95, C14orf93, C15orf62, C19orf33, C1QTNF12, C1QTNF9B, C1orf116, C1orf210, C1orf35, C1orf74, C21orf91, C2CD4D, C3orf52, C4orf36, C5orf46, C6orf132, C6orf15, CA12, CA13, CA6, CALHM4, CALML3, CALML5, CAMSAP3, CAPG, CAPN1, CAPN12, CAPNS2, CAPZA1, CARD14, CARD18, CASP14, CASP2, CASP4, CASZ1, CBLC, CBR3, CBX4, CCDC12, CCDC137, CCDC146, CCDC186, CCDC6, CCDC9, CCER2, CCL27, CCND1, CCNF, CD109, CD164L2, CD1A, CD1B, CD1C, CD1E, CD207, CD44, CD55, CD82, CD9, CDC42BPG, CDCA4, CDCA7, CDCA7L, CDCP1, CDH1, CDH3, CDHR1, CDK2, CDK3, CDK6, CDK7, CDKN1A, CDKN2B, CDS1, CDSN, CDT1, CDYL, CEBPA, CEBPG, CELSR1, CELSR2, CENPP, CENPT, CEP128, CEP170B, CERS3, CERS4, CERS6, CES4A, CES5A, CGB5, CGB7, CGB8, CGN, CHAF1A, CHD8, CHIC2, CHMP4C, CHP2, CHRNA9, CIART, CIDEB, CITED4, CKAP2, CKS1B, CLCA2, CLDN1, CLDN16, CLDN20, CLDN23, CLDN4, CLDN8, CLEC2A, CLEC2B, CLIC1, CLIC3, CLINT1, CLMB, CLN8, CLPX, CLTB, CMA1, CMIP, CMKLR2, CMTM6, CNFN, CNGA1, CNKSR1, CNOT12, CNOT2, CNOT6L, CNTNAP3, COL17A1, COL6A5, COL7A1, COQ2, COQ4, CORO2A, COXFA4L2, CPA4, CPEB2, CRABP2, CRB3, CRCT1, CREG1, CROT, CRYBG1, CRYBG2, CSNK1A1, CSNK2A2, CSNK2B, CST6, CSTPP1, CTDP1, CTDSPL, CTNNBIP1, CTNND1, CTSG, CTSK, CTSV, CTTNBP2NL, CWH43, CXADR, CXCL14, CYB561D1, CYB5R1, CYB5R2, CYP26B1, CYP27C1, CYP2R1, CYP2W1, CYP39A1, CYP3A5, CYP4F12, CYP4F22, CYSRT1, D2HGDH, DAAM1, DAGLB, DAPL1, DAPP1, DBI, DBP, DCAF15, DCAF4, DCD, DCST1, DCST2, DCT, DDB2, DDI2, DDR1, DDX28, DDX31, DDX49, DEDD2, DEF6, DEFB1, DEGS1, DEGS2, DENND2C, DENND4C, DGAT2, DGCR2, DGKA, DHCR24, DHCR7, DHRS1, DHX15, DHX32, DHX8, DIP2B, DIS3L2, DKK1, DKK2, DLG5, DLK2, DLL1, DLX3, DLX4, DLX5, DMKN, DNASE1L2, DNM2, DNMBP, DNMT3B, DOK4, DR1, DSC1, DSC3, DSG1, DSG3, DSG4, DSP, DST, DTX2, DUOX1, DUOXA1, DUS1L, DUS3L, DUSP1, DUSP11, DUSP7, DYNC1LI1, DZIP1L, E2F2, E4F1, EAPP, EBPL, EDAR, EDARADD, EDDM13, EDN2, EEF1B2, EEF1G, EEF2K, EFNA1, EFNA3, EFNA4, EFNA5, EFS, EGFR, EGLN3, EGR1, EGR2, EGR3, EHF, EI24, EIF1AD, EIF3B, EIF3D, EIF3F, EIF3L, EIF4A1, EIF4A3, EIF4EBP3, EIF5A, EIF5AL1, EIF6, ELF1, ELK4, ELL3, ELMO3, ELOVL1, ELOVL3, ELOVL4, ELOVL6, ELOVL7, EMB, EML2, EML4, EMP2, EN1, ENDOU, ENSA, ENTPD2, EPHA1, EPHA2, EPHA4, EPHB3, EPHB4, EPHB6, EPHX2, EPHX3, EPN2, EPN3, EPS8L1, EPS8L2, ERBB2, ERBB3, ERCC6, EREG, ERG28, ERP29, ESPN, ESRP1, ESRP2, ESYT3, ETF1, ETS2, ETV3, ETV4, ETV7, EVPL, EVPLL, EXOC6B, EXOSC5, EXOSC6, EXOSC7, EXPH5, EZH2, EZR, F11R, F2R, F2RL1, F2RL2, FAABTP, FABP5, FABP9, FADS2, FADS6, FAM110A, FAM110C, FAM117B, FAM135A, FAM13A, FAM174A, FAM180B, FAM25A, FAM25G, FAM43A, FAM89A, FANCE, FARP2, FBL, FBXL8, FBXO27, FBXO28, FBXO42, FBXO46, FBXO48, FBXW7, FBXW9, FCER1A, FCHO1, FCHSD1, FDXACB1, FERMT1, FGD6, FGF11, FGF22, FGFBP1, FGFR2, FGFR3, FHDC1, FHIP1A, FKBPL, FLAD1, FLG, FLG2, FMN1, FMO1, FOS, FOSB, FOSL1, FOSL2, FOXI1, FOXN1, FOXN3, FOXQ1, FRAT2, FRMD4A, FRMD4B, FRMD6, FRMD8, FRMPD1, FRRS1, FST, FXYD3, FZD10, FZD6, G3BP1, GABRP, GAL3ST4, GALNT1, GAN, GAR1, GAREM1, GAS2L1, GATA3, GATAD2A, GCSAM, GEMIN4, GFUS, GGCT, GGH, GGT6, GID8, GIPC1, GJA1, GJB3, GJB4, GJB5, GJB6, GLB1L3, GLI3, GLTP, GM2A, GMNN, GNA15, GNAI1, GNAI3, GNB1L, GNB2, GNB4, GNG12, GOLGA2, GP1BA, GP6, GPATCH3, GPC1, GPC2, GPLD1, GPNMB, GPR157, GPR68, GPR87, GPRC5D, GPRIN2, GPSM2, GRAMD1C, GRAMD4, GRB7, GRHL1, GRHL2, GRHL3, GRIP1, GRTP1, GRWD1, GSDMA, GSDMC, GSS, GSTA3, GSTA4, GSTO2, GSTP1, GTF2F2, GTF2IRD1, GTF3C1, GTF3C2, GTF3C4, GTPBP3, H1-0, H1-10, H1-3, H1-4, H2AC20, H2AC21, H2BC18, H2BC21, H3-3B, H3-5, H3C12, H6PD, HAL, HAS3, HBP1, HCAR2, HCAR3, HDAC3, HDAC5, HDGF, HECA, HELT, HEPHL1, HES1, HES2, HIP1R, HIVEP3, HLA-DQB2, HMGA1, HMGCR, HMGCS1, HNRNPAB, HOMER2, HOOK1, HOOK2, HOPX, HOXA1, HOXA7, HOXA9, HOXB1, HOXC10, HOXC11, HOXC12, HOXC13, HOXC4, HOXC6, HOXC9, HPS4, HPSE, HR, HRAS, HRNR, HS3ST6, HSBP1L1, HSD11B1, HSD17B8, HSD3B1, HSPB1, HUNK, ICOSLG, ID4, IDE, IER2, IER5, IFFO2, IFNL2, IFNLR1, IGFBP3, IGFL2, IGFL3, IGFL4, IGSF22, IGSF3, IGSF9, IL17C, IL17RC, IL17RE, IL18, IL1RAP, IL20, IL20RA, IL20RB, IL22RA1, IL22RA2, IL25, IL31RA, IL34, IL36B, IL36G, IL36R, IL36RN, IL37, IL38, IL7, IMP3, IMPA2, IMPDH2, INAVA, INKA1, INO80C, INO80D, INTS5, IP6K2, IPMK, IPPK, IQANK1, IRF2BP2, IRF6, IRX1, IRX2, IRX3, IRX4, IRX5, IRX6, ITGA2, ITGB4, ITPKC, ITPR2, ITPR3, ITPRID1, ITPRID2, ITPRIP, IVL, IVNS1ABP, JAG1, JAG2, JARID2, JMJD7, JUN, JUNB, JUP, KAT6A, KATNB1, KCNJ14, KCNK5, KCNK6, KCNK7, KCNN4, KCTD1, KCTD11, KCTD15, KDF1, KDM2A, KDM2B, KDM3A, KDM4A, KDM5A, KDM5B, KDM7A, KDSR, KIAA1671, KICS2, KIF13B, KIF22, KIFC2, KLC3, KLF10, KLF11, KLF3, KLF4, KLF5, KLF6, KLHL18, KLK10, KLK11, KLK14, KLK5, KLK7, KLK8, KLK9, KLRF2, KLRG2, KMT5A, KMT5C, KPLCE, KPRP, KREMEN1, KREMEN2, KRI1, KRT1, KRT10, KRT12, KRT14, KRT15, KRT16, KRT17, KRT2, KRT23, KRT25, KRT26, KRT27, KRT28, KRT31, KRT32, KRT33A, KRT33B, KRT34, KRT35, KRT36, KRT37, KRT38, KRT39, KRT40, KRT5, KRT6B, KRT71, KRT72, KRT73, KRT74, KRT75, KRT77, KRT78, KRT79, KRT80, KRT81, KRT82, KRT83, KRT84, KRT85, KRT86, KRT9, KRTAP1-1, KRTAP1-3, KRTAP1-4, KRTAP1-5, KRTAP10-1, KRTAP10-10, KRTAP10-11, KRTAP10-12, KRTAP10-2, KRTAP10-3, KRTAP10-4, KRTAP10-5, KRTAP10-6, KRTAP10-8, KRTAP10-9, KRTAP11-1, KRTAP12-1, KRTAP12-2, KRTAP12-3, KRTAP12-4, KRTAP13-1, KRTAP13-2, KRTAP16-1, KRTAP17-1, KRTAP19-1, KRTAP19-3, KRTAP19-4, KRTAP19-5, KRTAP19-6, KRTAP19-7, KRTAP2-1, KRTAP2-2, KRTAP2-3, KRTAP2-4, KRTAP20-1, KRTAP20-2, KRTAP21-1, KRTAP21-2, KRTAP23-1, KRTAP24-1, KRTAP26-1, KRTAP29-1, KRTAP3-1, KRTAP3-2, KRTAP3-3, KRTAP4-1, KRTAP4-11, KRTAP4-12, KRTAP4-2, KRTAP4-3, KRTAP4-4, KRTAP4-5, KRTAP4-6, KRTAP4-7, KRTAP4-8, KRTAP4-9, KRTAP5-10, KRTAP5-11, KRTAP5-3, KRTAP5-4, KRTAP5-5, KRTAP5-6, KRTAP5-7, KRTAP5-8, KRTAP6-1, KRTAP8-1, KRTAP9-1, KRTAP9-2, KRTAP9-3, KRTAP9-4, KRTAP9-6, KRTAP9-7, KRTAP9-8, KRTAP9-9, KRTDAP, KY, L3MBTL4, LAD1, LAMA3, LAMB3, LAMB4, LAMC2, LAMC3, LAMP1, LAMTOR4, LARGE2, LCE1A, LCE1B, LCE1C, LCE1D, LCE1E, LCE1F, LCE2A, LCE2B, LCE2C, LCE2D, LCE3C, LCE3D, LCE3E, LCE4A, LCE5A, LCE6A, LDAF1, LDB1, LDLRAD3, LEO1, LFNG, LGALS3, LGALS7, LGALS7B, LGALSL, LGR4, LHFPL7, LIG1, LIMK2, LINS1, LIPH, LIPK, LIPM, LIPN, LLGL2, LMNA, LMNTD2, LMO1, LMX1B, LONRF1, LORICRIN, LPAR3, LPAR5, LPIN3, LRATD1, LRBA, LRIG2, LRIG3, LRIT2, LRP4, LRRC1, LRRC15, LRRC57, LRRC8E, LRSAM1, LSG1, LSR, LTB4R, LTB4R2, LTBR, LTV1, LY6D, LY6G5B, LY6G6C, LY6G6D, LY6K, LYG2, LYPD3, LYPD5, LYPD6B, LYPLA1, LYSMD4, LYST, MAB21L3, MAB21L4, MACC1, MAF, MAFB, MAL2, MAML3, MAN1B1, MAP3K1, MAP3K6, MAP4K5, MAPK13, MAPK6, MAPK7, MARCHF3, MARK2, MAST4, MATN4, MB21D2, MBOAT2, MBTD1, MC5R, MCC, MCM4, MCUR1, MDM4, MED13L, MEGF6, MELTF, METRNL, METTL8, MFAP3L, MFSD2A, MGME1, MGST2, MICALL1, MIDEAS, MIDN, MIER2, MINK1, MIPEP, MLANA, MMP14, MMP2, MMP27, MMP7, MMS19, MNMIP1, MOGAT1, MORC3, MOSPD3, MOV10, MPHOSPH6, MPIG6B, MPP7, MPST, MPZL3, MREG, MRGPRX1, MRGPRX2, MRI1, MRM3, MROH6, MRPL23, MSMO1, MST1R, MSX2, MT1X, MT4, MTA2, MTSS1, MUC15, MUCL1, MVB12A, MVD, MVK, MYBBP1A, MYC, MYCBP2, MYCL, MYEOV, MYH14, MYO5B, MYOF, N4BP1, N4BP3, NAB1, NACA, NAGK, NAPRT, NAT10, NBEAL2, NCCRP1, NCK1, NDE1, NDEL1, NDFIP2, NDRG1, NECAP2, NECTIN1, NECTIN4, NEIL3, NELFA, NEMP1, NEO1, NEU2, NFE2L2, NFE2L3, NFKBIA, NFKBIZ, NFRKB, NFYC, NHLRC1, NHSL1, NHSL3, NIPAL1, NIPAL2, NIPAL4, NKPD1, NKX1-2, NLRC5, NLRP1, NLRP10, NLRP2, NLRX1, NME2, NMNAT3, NMU, NOA1, NOB1, NOC2L, NOD2, NOL3, NOL6, NOM1, NOP14, NOP16, NOP53, NOTCH1, NOTCH2, NOTCH3, NOTUM, NPAS1, NPAS2, NPHP4, NPW, NPY4R, NR1D1, NR2C2AP, NRARP, NRAS, NRG1, NSG1, NTF4, NUAK2, NUDT19, NUDT8, NVL, NXPH4, NXT1, OBP2A, OBP2B, OCA2, OCLN, OLIG3, OR10A3, OR10H2, OR2A7, OR2T34, OR5P2, OR5P3, OR7C1, OR9I1, OSBPL2, OSBPL3, OSBPL6, OSBPL8, OSTF1, OTOP1, OTUB2, OTUD1, OTULIN, OTX1, OVOL1, OVOL2, OXGR1, P2RX7, P2RY1, P2RY11, P3H2, PA2G4, PABPC1, PADI3, PAK4, PALB2, PANK1, PAQR7, PARD3, PARD6G, PAX3, PCDH1, PCF11, PCGF3, PCYT1A, PDCD4, PDE6A, PDK1, PDLIM2, PDZK1IP1, PEDS1, PELI1, PER1, PER2, PERP, PES1, PEX1, PEX7, PGAP1, PGAP2, PGAP3, PGLS, PGLYRP3, PGLYRP4, PGM2, PGRMC2, PHACTR4, PHAF1, PHETA1, PHGDH, PHLDA2, PHLDB3, PHRF1, PIAS3, PIGC, PIGL, PIGN, PIK3C2B, PIK3C2G, PIK3CB, PIK3IP1, PIM1, PIM3, PINX1, PIP5KL1, PITPNA, PKP1, PKP3, PLA2G2E, PLA2G2F, PLA2G3, PLA2G4A, PLA2G4B, PLA2G4D, PLA2G4E, PLA2G4F, PLA2R1, PLAGL1, PLCH2, PLD1, PLD2, PLEC, PLEK2, PLEKHA1, PLEKHF2, PLEKHG5, PLEKHG6, PLEKHN1, PLET1, PLIN3, PLK2, PLK3, PLLP, PLPP2, PM20D1, PMAIP1, PMEL, PMS2, PMVK, PNLIPRP3, PNPLA1, PNPLA3, PNPLA5, PNPLA7, POFUT3, POGLUT1, POLR1D, POLR3B, POP7, POSTN, POU2F3, POU3F1, POU5F1B, PPAN, PPDPF, PPFIA3, PPFIBP2, PPL, PPM1J, PPM1N, PPP1R13L, PPP1R14B, PPP1R14C, PPP1R15A, PPP2R2A, PPP2R3A, PPP4C, PPP4R3A, PPRC1, PRB1, PRB4, PRDM1, PREP, PRKCH, PRKD2, PRODH, PROM2, PROSER1, PRR12, PRR9, PRRG2, PRRG4, PRRX2, PRSS12, PRSS8, PSAPL1, PSD4, PSEN1, PSG4, PSG5, PSMG3, PSORS1C1, PSORS1C2, PTBP1, PTBP3, PTGES, PTGS1, PTK6, PTK7, PTMA, PTPN13, PTPN14, PTPN21, PTPN3, PTPRF, PUSL1, PXMP4, PYCARD, PYDC1, PYM1, QARS1, QRICH1, QSER1, RAB11A, RAB14, RAB25, RAB27B, RAB35, RAB38, RAB3D, RAB40C, RABEP2, RACK1, RAD23B, RAD51B, RAD9A, RAET1E, RALBP1, RALGDS, RALGPS2, RAMAC, RANGAP1, RAPGEFL1, RARG, RASAL1, RASGEF1B, RASSF7, RASSF9, RBBP8, RBBP8NL, RBFA, RCC2, RCE1, RCOR1, RDH12, RDH13, REEP4, REL, RELCH, RETREG3, RFC2, RFESD, RFWD3, RFX7, RGS12, RHBDF2, RHBDL2, RHNO1, RHOD, RHOT1, RHOV, RHPN2, RIN1, RIOK3, RIPK1, RIPK4, RLF, RLIG1, RMI2, RNASE7, RNASEK, RND3, RNF126, RNF135, RNF144B, RNF152, RNF168, RNF217, RNF222, RNF225, RNF39, RNF43, RNF44, RNH1, RNPEP, ROBO1, RORA, RORC, RP1L1, RPL10A, RPL11, RPL12, RPL13, RPL13A, RPL14, RPL17, RPL18, RPL18A, RPL19, RPL21, RPL22L1, RPL23, RPL23A, RPL26, RPL27, RPL27A, RPL28, RPL29, RPL3, RPL30, RPL31, RPL32, RPL34, RPL35, RPL35A, RPL36, RPL37, RPL37A, RPL38, RPL4, RPL41, RPL6, RPL7, RPL7A, RPL8, RPLP0, RPLP1, RPLP2, RPS10, RPS11, RPS12, RPS13, RPS14, RPS15, RPS15A, RPS16, RPS18, RPS19, RPS2, RPS20, RPS21, RPS23, RPS24, RPS27, RPS27A, RPS28, RPS29, RPS3, RPS3A, RPS5, RPS6, RPS6KB2, RPS7, RPS8, RPS9, RPSA, RPTN, RRAGC, RREB1, RRM1, RRP1, RSPO1, RTCB, RTL10, RTN4RL1, RXRA, S100A14, S100A16, S100A2, S100A3, S100A7, S1PR5, SACK1B, SACK1C, SACK1F, SACK1G, SACK1H, SAPCD1, SAPCD2, SBSN, SCAF4, SCAMP2, SCAMP3, SCAP, SCEL, SCGB1D2, SCGB2A2, SCNN1A, SCNN1B, SCNN1G, SCRIB, SDC1, SDC4, SDCBP2, SDR16C5, SDR42E1, SDR9C7, SEC14L6, SELENOI, SEMA3F, SEMA4A, SEMA4B, SERBP1, SERHL2, SERINC2, SERINC5, SERPINA12, SERPINA9, SERPINB10, SERPINB12, SERPINB2, SERPINB5, SERPINB7, SERPINB8, SERTAD2, SF3A2, SF3B3, SFN, SFRP1, SFT2D2, SGMS1, SGPL1, SGPP2, SH2D3A, SH3BP1, SH3BP2, SH3GL1, SH3GLB2, SH3RF2, SH3YL1, SHB, SIAH2, SIK1, SINHCAF, SIPA1L3, SIRT7, SLC10A6, SLC12A2, SLC15A1, SLC16A11, SLC16A14, SLC16A5, SLC22A23, SLC26A5, SLC27A4, SLC28A3, SLC2A1, SLC2A4RG, SLC30A1, SLC31A1, SLC31A2, SLC35D4, SLC35F2, SLC35F6, SLC37A2, SLC38A2, SLC39A11, SLC39A2, SLC39A6, SLC44A5, SLC45A2, SLC46A2, SLC49A3, SLC49A4, SLC50A1, SLC52A1, SLC61A1, SLC6A2, SLC6A9, SLC71A2, SLC7A1, SLCO3A1, SLITRK6, SLURP1, SMAD1, SMAD5, SMAGP, SMARCA4, SMARCC1, SMARCD2, SMCO2, SMG1, SMIM5, SMO, SMPD2, SMPD3, SMPDL3A, SNAI2, SNRK, SNRPB, SNX21, SOSTDC1, SOWAHC, SOX15, SOX21, SOX7, SOX9, SP1, SP5, SP6, SP8, SPAG1, SPATS2, SPINK5, SPINT1, SPINT2, SPINT3, SPPL3, SPRR1B, SPRR2B, SPRR2E, SPRR2G, SPRR4, SPTBN2, SPTLC3, SPTSSB, SQLE, SRD5A1, SRD5A3, SRMS, SRPK1, SS18, SSH3, ST14, ST3GAL6, ST6GALNAC2, STAC2, STAP2, STARD5, STK24, STRA8, STRN, STX19, STX4, STXBP5, SUFU, SULT1E1, SULT2B1, SUSD2, SYNE2, SYNGR2, SYT8, SYTL1, TACC2, TACSTD2, TAF4B, TAGLN2, TANC1, TAP1, TAS1R2, TAS2R3, TAS2R5, TBC1D10A, TBC1D2, TBC1D22B, TBC1D32, TBL3, TBX1, TBX6, TCAF2, TCF19, TCF20, TCHH, TCHHL1, TCHP, TCP11L2, TDG, TEC, TECR, TEN1, TENT4A, TENT5B, TESK2, TET2, TET3, TEX264, TFAP2A, TFAP2B, TFAP2C, TFAP4, TFCP2L1, TGFA, TGFBI, TGIF1, TGM1, TGM5, TGM6, THADA, THBD, THEM5, THOC6, TICAM1, TINCR, TIPARP, TIPE3, TLCD1, TLCD3A, TLE3, TM7SF2, TM9SF4, TMED3, TMEM102, TMEM115, TMEM117, TMEM131, TMEM134, TMEM147, TMEM154, TMEM168, TMEM184A, TMEM203, TMEM213, TMEM237, TMEM238, TMEM254, TMEM40, TMEM41A, TMEM43, TMEM45A, TMEM45B, TMEM54, TMEM63B, TMEM68, TMEM79, TMEM86A, TMEM87A, TMEM91, TMPPE, TMPRSS11F, TMPRSS13, TMPRSS7, TMTC3, TNFAIP3, TNFRSF10A, TNFRSF18, TNFRSF19, TNFRSF25, TNK1, TNN, TNS4, TOB1, TOM1, TOP1MT, TOP6BL, TP53, TP53AIP1, TP53RK, TP63, TP73, TPPP3, TPRA1, TPRG1, TPSAB1, TRADD, TRAF3IP2, TRAF7, TRAFD1, TRAK1, TRAPPC14, TRAPPC6A, TRERF1, TREX1, TRIAP1, TRIM16, TRIM29, TRIM35, TRIM48, TRIM62, TRIM7, TRIT1, TRMT44, TRPM1, TRPM4, TRPV3, TRPV4, TRPV6, TSEN54, TSLIG3C, TSNARE1, TSPAN14, TSPO, TSTD1, TTC22, TTC39B, TTC39C, TTLL12, TTPAL, TUBA1C, TUBA4A, TUFT1, TULP1, TULP3, TUT7, TWIST1, TWIST2, TYR, TYRP1, TYSND1, UBA52, UBAC2, UBN2, UBTD1, UCHL3, UCN2, UGCG, UGT2B28, UGT3A2, ULK3, UMPS, UNC93A, UNG, UNK, UPK1A, UQCC4, USH1G, USP31, UTP15, UTP18, UTP25, VAMP8, VANGL1, VANGL2, VAT1, VAV3, VDR, VPS13D, VPS33B, VPS36, VPS4B, VPS51, VSIG10L, VSIG8, VWA2, VWA5A, WDFY2, WDR26, WDR43, WDR47, WDR74, WEE1, WFDC10B, WFDC12, WFDC13, WFDC3, WFDC5, WNT10A, WNT16, WNT2B, WNT3, WNT3A, WNT4, WNT7B, WNT9B, XCR1, XPC, XPNPEP1, XXYLT1, YDJC, YOD1, YRDC, YTHDF2, ZBTB21, ZBTB22, ZBTB24, ZBTB43, ZBTB5, ZBTB7B, ZBTB7C, ZC3H12A, ZC3HAV1L, ZDHHC12, ZDHHC13, ZDHHC3, ZDHHC5, ZFP36, ZFP36L1, ZFP36L2, ZFP64, ZKSCAN1, ZMYND19, ZNF107, ZNF121, ZNF134, ZNF138, ZNF16, ZNF212, ZNF217, ZNF256, ZNF273, ZNF282, ZNF284, ZNF296, ZNF317, ZNF324B, ZNF385A, ZNF395, ZNF398, ZNF408, ZNF410, ZNF416, ZNF431, ZNF436, ZNF440, ZNF524, ZNF543, ZNF561, ZNF57, ZNF577, ZNF581, ZNF584, ZNF586, ZNF587B, ZNF598, ZNF648, ZNF652, ZNF662, ZNF675, ZNF700, ZNF703, ZNF706, ZNF717, ZNF726, ZNF736, ZNF749, ZNF750, ZNF770, ZNF777, ZNF786, ZNF800, ZNF837, ZSCAN22, ZSCAN25, ZSCAN4, ZSWIM4, ZUP1, ZW10, ZXDC
Column: 41467_2020_20087_MOESM11_ESM.xlsx-Supplementary_Data_8B-FinucaneSEG_Skin_Not_Sun_Exposed_Suprapubic
Caption: S-LDSC. We determined that the non-coding annotations retained the bulk of the overall signals (**8**)  Supplementary Dataset 8

Paper: PMC7721881 (part 19 of 81)
